Gene lists read by software from the paper's tables and supplementary files (Rummagene). Names were converted to human gene symbols, whatever the organism studied; row order is not kept.

Genes (483): CEP85, CHRNA5, STRA8, OR4D6, SMAD7, CUX2, LIN7A, PDIA3, RARA, FLT1, MYH14, HBE1, FCRL5, SUB1, BARD1, WNT2, CEP97, SIAH2, LIG4, MKS1, TLN1, ADORA1, MESP1, NUPR1, MAPKAPK2, OPRM1, LEO1, CNTF, ITGA9, MRPS30, GLI3, LCP1, IL1RAP, MYH1, KCNJ13, CARTPT, SARDH, CLIC1, CLCN3, PRLR, GPAT2, CDC37, LPL, LDB1, UBE3A, UTP3, ARTN, INPP5E, BCR, MSH2, DRD4, ARHGEF33, NPHP4, GCKR, DCTN5, MCM6, DNAH7, PLA2G4C, PF4V1, CDKN2A, FGF7, ENPP2, NEK1, ATP8B1, H3C3, FHL5, TMSB10, ADAM29, SNW1, MRPL45, NEK7, TLR1, NCAPD3, SGO1, HTT, CD24, RTP5, NR1H4, PARVA, IFNAR2, EXOSC6, BAIAP2L2, KLHL1, MMEL1, SAV1, SHH, PTAFR, PPP1R9A, STXBP4, IL11, CYP2C19, NCKIPSD, IFNG, CSF1, KIF4A, CACNA1C, KCNJ12, TFDP2, CEP250, CHPT1, DICER1, RBX1, SLC35A5, WNT5A, FASTKD2, PINK1, CDH24, STIL, LUZP1, CCND1, RPL26, DUSP22, USP21, PRKN, MAP3K7, UBE2Q1, CTTNBP2, FGF5, MED7, RPS11, FLRT3, DOCK5, SPTAN1, FERMT3, TRDMT1, TXN, AKAP9, GALK2, LPAR1, ALOX15, P2RX7, KIF2C, NR1H2, GRK4, PSMB8, RAB23, UTS2, GALNTL5, IGF2, INPP5F, KLK14, STOX1, IFI27, FUZ, MED10, SLC38A3, NDEL1, MDM2, OR51S1, TBC1D7, PEX6, TIMP3, OTOR, EPHA2, GUCY1A1, IL3, ATG3, SNX17, SNTN, CACNA1D, RAD21, VEGFA, PRKCD, HNRNPM, NCOA2, RAB5A, RSPO2, ZW10, SPAG9, LRTM2, AURKA, SKA3, MMP14, ZSCAN2, NUSAP1, GPX1, TUBGCP6, RAB6B, VDAC1, GNAQ, FABP5, TRIB1, SERPINF2, ADAM17, ACTN1, KIF13B, ABL1, GPRC5B, BMP7, IRF1, HSPD1, UTP15, CSNK1G3, OPHN1, B2M, RER1, KCNK9, SFTPA2, ESYT2, ABT1, PSEN2, APBA1, STOX2, EVPL, KLK7, NSUN2, MAP3K4, SWAP70, ST8SIA4, PAK3, CAV3, NDRG4, CSNK2B, SLIT3, ARL9, PLAGL2, GPAT4, YWHAB, FLNB, SRD5A2, TGIF1, ADARB1, NEUROD6, RPLP1, DDB1, CNNM2, PIAS4, TXNRD3, CLEC4E, BHLHA15, ARL3, SFN, OR4D11, PTMS, CTNNB1, STK38, TPO, IFT172, COQ8B, SELENOP, EIF3A, ALAD, NUDT21, IL15, AMBRA1, IHH, SLC17A5, WASL, JUND, GPHN, HAUS1, TMEM39A, CDC45, TRIB2, COASY, JAM2, PALLD, NTHL1, IL1A, LBP, THY1, MTX2, SIGMAR1, LHX9, SLC46A1, NDP, RNF20, ST8SIA2, MLH1, REG3G, PSMA7, ARPC2, HEXB, UQCRC1, SNCA, SSR4, SEZ6L, HMGB1, PITX3, ATP6V1A, NTN1, PCNA, CHORDC1, EFNA5, STEAP3, CRK, NUP155, MALSU1, GATA3, TNFAIP3, DSG3, ADAM8, BMP4, DVL1, SLC25A22, RAPGEF3, HMGCL, BIRC5, PROX1, CCT2, ANO1, DNAJB2, PCSK9, LGMN, TNFRSF10D, GFAP, RDH14, LCE2B, HLTF, UBR4, ANXA11, MED24, SPRY2, INHA, UCP2, HTRA2, CBLB, USP13, AQP1, TSGA10, CHUK, AARS1, MPLKIP, RHEB, SDC1, DCLRE1B, IFNL3, PPP2CA, C1GALT1, TLR9, RABGEF1, MTMR14, MAP2K2, EXT2, SFRP4, GALNT17, DDIT4, GNAS, TRPC3, MAP2K6, SCN2B, LRBA, STAT3, FOXC1, RPL3L, HDAC4, NTSR1, PDGFB, PSMA5, CLCC1, KLF6, CX3CL1, PDE10A, MAVS, MARVELD3, SOX15, TXNL4A, ZC3H12A, SKAP2, CREB1, PHACTR4, ATP5F1E, HACD3, OR8D2, ECE1, PRKAG3, DUSP3, SOS1, RHOA, LSM1, SOCS3, PDHA1, SHC1, KAT2B, SEMA5B, PITPNA, SHANK3, PEMT, PRKAR2A, EXOSC3, NR4A3, RPN2, SMAD4, DEPDC5, ZSCAN21, MMP9, NDUFV1, CAV1, KCNJ1, SLC6A3, ACTR3C, FBXW8, BAG5, C5AR1, BDKRB2, TGFB1, TAPBPL, EDNRA, OR2L13, RARB, NTRK2, DUSP7, TRPV4, MRPL20, PITPNB, SHQ1, ADGRG3, HAAO, RAP1A, RAB34, C2CD5, CBLC, GPR162, UNC93B1, CASK, DAG1, ARHGDIA, PISD, SETDB2, ATP6V1C2, HMGA2, EIF4A2, PLA2G10, HSD3B7, PTK2, AMPD1, CDC34, NOD1, RFX4, ERCC1, XPO4, KCNJ4, RAB8B, PTK2B, RPL22, RARG, TCF12, APRT, OR10S1, SEMA4A, FLNA, SH3GL2, P2RX2, TADA2A, PKP1, SLC22A5, TUBB, DERL1, SLC4A8, PAX6, PRTFDC1, PRKCI, OR52L1, GLDC, GLT8D2, NBN, CRELD2, CORO1C, FAF1, IFNA13, LEF1, MAP2K7, PRKACA, IL2RA, MYF5, PLEKHO1, PON2, LARGE1, CSRP1, CALCOCO2, SLC18A1, SMARCB1, OSBPL8, SNRNP35, MGAT1, DEFB136, PGF, HKDC1, GORASP1, AVPR2, RPS17, HORMAD2, VIP
Column: pone.0200003.s006.txt--Unnamed_341

Genes (482): INHBA, AKIRIN2, KLHL26, GADD45G, KCNA2, ZEB1, NDUFS1, FABP12, RAMP1, GLI1, SHANK1, DDX5, MED13, USP6, KLF4, VASP, RANBP1, ZNF280B, ZFYVE27, PPP3R1, SMAD1, PCDH9, ARL8B, DRC9, RNF125, INTS2, ZNF317, FLNA, OLFM4, NFE2L2, ID2, CLN5, SPOCK3, HSD3B7, ASIC2, CAV1, GEMIN4, OGT, DDR2, GPR152, ITGA3, SCN1A, CDK5, NT5DC4, IL5, F3, MMP20, KDM1B, PIP4K2B, GPLD1, OR14A16, PCSK7, NCK1, TRPM7, FAHD1, WASHC5, TIMM22, ANXA2, DSP, VPS45, ARRB1, CCN1, CNOT1, RGS10, PPP1CA, PSMB10, CSF1R, KLHL22, PKD2, RASD2, KDM4A, SLC30A4, RACK1, RAP1A, PRLH, NEFL, HTN3, IGSF9B, CHAF1B, PMPCB, F8, PLGRKT, MICAL3, MDFI, IL2RB, HIF1A, NOTCH1, SMPD4, NR3C1, RBM23, LATS2, HDAC6, SPTBN4, F11, FOXD4L3, GBX2, MECP2, PLAGL2, ASB17, IDO1, SLC24A1, ABCF3, RRM2B, COL4A2, DEFB128, XDH, MYF6, NCKAP1, KCNA7, CD40, MPG, OR2T1, CHD3, DPYSL5, ABCA1, SALL4, RPS4X, SLC6A4, KANK2, NDUFS7, HOXA10, RPS10, SAFB2, IL1B, AICDA, LBP, DDX4, SPHK1, CDC42, CSN2, RPL18A, B3GAT2, OPN1MW2, FSCN2, FEZF2, FOS, KDM6B, TRNP1, OR2B2, GNGT2, BAK1, TBC1D9B, BCL3, METRN, SHANK3, CRP, ATF1, MOXD1, ADHFE1, SNCA, TLX2, DDIT4, RAD51, EIF3F, NUDT10, CCL19, FGF10, MFF, AGAP1, ARF5, ATP7A, IFNA21, PLIN2, PTK2B, ENPP2, KCNE1, CADM1, REXO4, CASR, WDR24, RPSA, CUTC, PTEN, CTSK, SRGAP2, SH3YL1, PRKAR2B, SLA, GATA3, TMEM114, HLCS, TNFRSF12A, MYCBP2, HMGA2, PSME3, HTR1B, ODAD2, RNF207, MALT1, RALA, CDKN1B, PITPNA, NUP43, EIF2AK2, PROS1, GPR149, HAS3, KLHL24, OTOF, CBLC, PFN1, SLC10A2, CD36, EP300, CRTC2, BCL2L11, HTR3D, OGDH, TRIM62, SPHK2, RPS6KB1, IVD, GCNT4, MAPK1, SLC8A2, DSC2, OLFM1, ILK, SCAMP5, SRD5A1, SLC2A11, RPA3, PLK5, RPL41, NBN, CDC6, ARHGEF5, COPS2, HLF, RPL26, RNF146, OR6P1, SLC7A14, PTAFR, MED20, SNX8, NT5C3A, RASGRP1, TP63, RASA3, TNPO2, CEP63, GABRA5, PARG, TTC21B, OR52N2, ADAMTS6, PROK2, DNAJC19, RAB10, SPIRE2, WDR3, TRIB1, PDPK1, RBX1, SORT1, ADAMTS9, SLITRK6, SIRT2, NUP107, G6PD, APLP2, PLCD1, SLC25A3, PAK4, MCM9, RNASEH2B, CXCR2, ALG5, TMC1, SYCP2, FBXO7, DOHH, WLS, RXFP2, UBE2D2, SMG1, TAOK2, CCNK, ATF5, CCL24, SNX6, CNBP, IL17RB, FKBP1B, HCRT, RILPL1, HGF, USP2, RAPGEF2, NGF, HNRNPA2B1, RPS15, TNIP1, FST, RIPK2, BARD1, HBEGF, SLC1A5, RAP1B, FOLR1, OAZ3, TTLL8, KIF20A, CDC42EP2, AGO3, C2CD5, SOS1, NCK2, AK9, PIK3R2, GGH, ATP2B2, PLEKHG7, EGF, KIF18A, SEMA4A, SOX11, TBK1, EPG5, PPP1R9A, ARTN, WNT9A, TGFBRAP1, WFS1, PEX3, CWC22, PDLIM1, GALE, OR11H1, PDGFA, KLF5, DHX38, CLIC1, LIN7A, SMCO3, RIPPLY1, MYH11, STX8, HDAC5, LGALS9, INS, SYNGAP1, HEPACAM, PAIP2, MRPS18B, SOX4, PLPPR1, CBR4, RIPK1, C4B, VOPP1, TLR2, OPRL1, ROCK2, IL31RA, CCR8, ASS1, SH3PXD2B, RANBP6, DBNL, PRKACB, NNT, CPEB1, UNC5D, SPINT2, ALS2, CHN1, LOXHD1, ATP2A3, C1QC, NKX3-1, CCR5, STAT6, CCR9, ITPK1, PPP1R3D, PTPRJ, TYMP, PLA2G2F, CD27, GABRD, VAMP2, SLC26A5, TMOD1, CEP89, HLA-DRB4, SLC37A1, WNT4, POLR3A, LRSAM1, NPY2R, H2AC14, GRM7, USP8, APC2, CNGB3, SYNRG, GNG2, TRIB2, FGF2, CBFB, PTPRD, DEFA3, TPM1, TSPO, CD151, SST, TCTN1, DOCK10, AP1G2, DMC1, PRKN, CPTP, NLE1, RNF135, WFDC12, AKTIP, FAR1, RRN3, CHMP2A, HLA-G, RXRA, DAB2IP, ANO6, SOSTDC1, ANOS1, DOC2A, PML, LPIN1, RPTOR, TSPY4, CDC20, MRPS21, SEMA5A, ZFPM2, C5AR1, MMP3, NOS3, GABPA, HAUS6, TERT, PTGES3, PHKG1, F2RL1, USP3, LRRTM1, ELMO1, CHMP5, CATSPERG, CD180, OR8B4, HLA-DRB1, CD80, MYLK, ECE1, OR3A3, GRIA3, CYP4A11, METAP1, FGF22, RAB6A, ZFYVE1, PPP1R27, HOXB3, BMP7, ATP6V0E2, GNG3, HYAL2, NKX6-1, MORC3, TOPORS, VRK1, ENC1, ATP9B, SLC13A4, IL6, ERLIN2, TREM2, LXN, AKR1B15, ALKBH5
Column: pone.0200003.s006.txt--Unnamed_342

Genes (476): ATP6V1C1, UQCRFS1, ERCC6, ITGB3BP, ACVR1, EPB41L5, M6PR, GRIK1, SRC, SCARB1, ITK, TXNDC5, HEG1, MAP3K7, ARL3, MGRN1, NRP1, LATS2, TPD52L2, PUS1, CTTN, EPS8L1, SETX, WNT16, MSL3, PNPLA8, DDX23, HACD4, TERF2, PSMD10, MT3, ING4, BIRC5, PHB2, SULT1A2, ROS1, TBCD, LTA, FOXO3, CHRNB4, STAR, RAB44, FGF9, DUSP4, PMEPA1, PAFAH1B1, NDN, RASSF4, SLC5A1, NLRP3, HCK, MIEF1, RHBDF2, DUSP3, ZNF502, SOCS5, PHGDH, CHPF2, WDR48, RALA, MEF2A, SAA1, NHERF1, OR9G4, GNMT, SMO, TRIM5, NCOA2, CRTC1, HBE1, MASTL, SYNGAP1, LYL1, AIM2, CPNE3, PDE4A, GAPDHS, ACVR1B, ARPC1B, RPL3, PSMB11, PRKCE, PRKN, TTC8, KCNA10, FGFR2, STAM2, LHFPL5, NUP62, CNIH2, BMP7, PIP5K1A, AKR1B1, PHB1, CCL3L3, CMA1, IL2RG, RNF34, TRIM27, TSEN2, CRP, CXADR, PDE5A, THAP2, LRRC15, WBP11, ZDHHC8, SLC20A1, GRIN3B, FAS, PAK1, CD8B, DRD3, TNFAIP3, SACK1D, PHOX2B, KCNJ9, TRAF6, DPM2, RSPH1, MTAP, ADAMTS5, TAPT1, KIFAP3, ABCC8, PTPRN, LTF, DNAJC15, GCLM, SEMA7A, TLR4, NUDT21, ZNF254, CALCOCO2, ABAT, CAMK4, IL27RA, POLN, PODNL1, XDH, SSNA1, GHRHR, BIRC3, MRPL28, DISC1, FOXL1, TLR3, DDX1, CDS1, GEMIN4, NQO2, PARVB, ERCC1, TYRO3, STS, ISL1, AMFR, CARS1, TUBGCP4, KCNE2, PDCD4, STAT6, IL17RA, KIF4B, DDR1, TNF, SORL1, ACSL4, CD3G, HMGCR, PGAP3, HOXA1, ACTA2, NUCB1, KITLG, PRKACG, LMNA, NUMB, VEZF1, LONP2, IDE, IFNA6, DCAF6, ADCK1, FOXI1, RPS23, PRLH, TNFRSF1A, IL12RB1, XBP1, CD46, CD226, TOMM7, KLHL17, CD27, ERBB2, APLP1, TGIF2, LRTM2, NLGN1, ACAP2, CDH17, NFE2L2, F3, SPON1, PPA2, SPTBN2, LMO3, FGF10, KIF19, MTHFS, PHTF1, NDUFS8, HPS4, VAT1, MYO7B, ABLIM1, ZMAT2, RAP1GAP, C5AR1, SNX15, TERF2IP, KMT2C, BYSL, SLC6A20, EIF3F, PTPN2, GRB2, SLC38A9, SOX9, SFPQ, DPF3, SNCA, MAGI2, CHRNA1, HEXA, ZFYVE9, LIFR, FAM20C, RAPGEF2, SCARA5, OR2AK2, SMARCA4, RPS6, POC5, XIRP2, AKAP5, MTMR6, RRAGD, AAAS, WAC, DPH6, MAN2C1, ARPC2, DEFB105A, PEX3, ZNF559-ZNF177, CYP4A11, SERPINA3, EPHA4, PIN1, CITED1, WIPF2, ARTN, STAT1, CUL3, ANP32B, BLOC1S1, LPAR4, LYN, PLXNA1, YWHAB, KHSRP, MME, AKT1, GATC, CLPSL1, TNFRSF10A, CPEB1, PLEK2, RNF4, DSCC1, DLG3, FOXO4, CALCA, CCDC51, FZD4, BMF, LMF1, CAV3, YWHAG, PFKM, GDF5, AGO1, TMPRSS7, CFP, FUNDC1, BAIAP2, RAB3A, PADI4, UQCR10, PGM3, PIRT, LRPPRC, ARF6, SH2B1, DNHD1, IL23R, UPP1, ETF1, TEK, LRRK2, RNF213, MEIS1, FOXC1, GAS6, SCOC, ADIG, H2AC6, U2AF1, CDC42, ADGRB1, SLC22A12, DDIT3, FCN1, NMBR, MARF1, LRP8, OVOL3, PSMB10, PDK3, SERINC2, SLC26A9, RERGL, CRTAM, PRKACA, CERK, FGF8, PI4KB, SLC11A2, STRA8, LPIN1, TMEM163, APC2, ABL2, PSEN1, CASP1, SDCBP, P2RX4, PAK2, GSTO1, ARK2C, SMARCB1, MRM2, TAF9B, NLGN2, EPM2A, CYBA, AKAP6, IL18R1, ASCC3, CSF1R, PLCD3, VPS13D, SNAP25, NDRG4, MUS81, MID1, SORD, OGT, KPNA7, FGF14, GZMB, SPAG9, ATF2, CALR3, NPY1R, DNAAF1, ANAPC16, FASTKD4, HAP1, GCK, AXIN2, OR4C12, OGG1, NFKB2, KCNK3, GNB4, PLPPR4, NME8, IL17A, OR2W3, IL6R, BUB3, CAV1, OR4K3, EPHX2, UCHL5, SPN, PPP2CB, AMPD3, CDK11A, HSPA5, CCNA2, RBMY1A1, MAST4, ANKRD27, CHMP1A, SEMA4G, CDK5RAP1, TRIOBP, PSMD1, SYT17, GPER1, ADH1A, SPATA31A1, ZDHHC7, F2RL1, PAPSS2, GPD1, POSTN, PIK3R6, CPNE6, NFIC, NUP214, LGALS9, GSC, PKLR, GPAA1, HEXB, NKX3-2, GAS1, MAP3K19, PSMC3, DMC1, ARHGEF5, EPHA5, ANXA1, LAMTOR2, MYL9, SLAMF9, ATP1B3, MICAL1, KCNIP2, ATG14, YWHAH, TMCO6, ATP6V1H, ERGIC3, B3GNT3, ERBB4, TRAT1, CLEC7A, REST, NTSR1, CFLAR, RIN3, NELL2, SYNJ1, NBL1, ABI1, OR4F29, GNAO1, CHCHD3, IPO7, BNIP3, ZFP36, LEP, SOX1, CX3CR1, AGO4, PSMB6, CCNB2, ADRA2A, PTPN1, THOC7
Column: pone.0200003.s006.txt--Unnamed_343

Genes (482): SRGN, PDE3A, ZNF292, LHX2, CDK4, MTSS1, ROBO2, TNF, PLXNB1, PCP4, CDC16, CTDNEP1, RPS2, KLHL6, LEMD3, PIM3, GSK3B, OAZ3, RTF1, SLC12A3, MAP3K7, REL, NCK1, P2RX3, PDCD10, SPTBN1, TMEM138, PCLAF, TLR6, TXNDC15, PSKH1, PABPC1, DRD2, XK, MED12, SRC, HARS1, POU4F2, POU3F1, SENP1, PRPS1L1, LCT, NT5C1A, DES, IL9R, STX4, SPRR2F, IL33R, WNT2, GSTP1, CEP295, INTS7, TAP1, GPC1, MARCKS, TFIP11, ADAMTS16, ANKRD17, CD3E, GPR21, CTTN, LCP2, GLRA1, SIRT6, EYA1, TRIM11, KCNF1, NPM3, SLC15A3, ADIPOR1, NRIP1, DUSP19, SNRPB2, RAB3A, FOXG1, CHMP4C, WNT11, LMO4, DNAJA3, MCHR1, ZNF438, ITIH6, NHERF1, PLAAT4, THRAP3, MPO, SUFU, NIPBL, DDHD2, ADRB2, RAD23A, UPF1, ATP5MG, GNRH1, POU4F3, UCKL1, TRAF6, NHP2, PTS, POP7, RCHY1, DHX33, CISD2, AIF1L, IFT57, DLX2, ANGPTL4, TGFA, OR3A1, NAV2, SORT1, ABCG2, SERP1, PRKAR2B, MGP, ESD, RNF31, MSRB2, DNAJA2, ASNS, DLG1, FBXO31, SMO, OPA1, DUSP14, EPHA4, ATP5MC2, MARK2, COL1A2, SELENOI, SLC27A1, CD6, STAT5B, H2AC4, ADAM17, AMBRA1, DOC2B, POU5F1, DENND6B, RUVBL1, AGTR2, EEF2, GRIA4, PML, FAF1, ATP5PO, CNTNAP1, PRMT6, SH3RF2, VRK3, WTIP, H2BC3, PPP2R1A, PIN4, ASH2L, FBXO2, SH2D3A, GRPR, PTK6, GALR2, BSND, DENND2A, HAUS8, CREB1, HTR3B, ATP6V0A2, PIK3R1, KCNMB4, MYO3A, HMBS, NF1, TNFRSF12A, BECN1, PAQR5, DMC1, GCFC2, OR1J2, ELFN1, F11, POU3F2, PKD1L2, ENOX2, IL20, SFRP2, HOXD9, RPAIN, RPS17, SYPL2, ARHGAP35, MERTK, PRKX, ATP6V1E1, NR1D1, OPRK1, AGAP3, PXK, APBB1, ERC1, MYOC, SORL1, S100A8, IPO5, HNRNPAB, UGT1A1, CLCN3, MCUB, MAPK7, SMARCC2, SMARCA2, TP53, SGK1, CDKAL1, DERL3, SHC1, BAX, KIF23, HRH3, IL7R, MCCC2, SCG2, CEACAM5, SLC25A48, RPL18A, TRPM6, CCN1, KLC3, DSEL, GDAP1L1, GRAP2, NCOR1, MAF1, BIN3, RAI14, MECOM, USP9X, VPS72, DTD2, LGI3, G6PC1, GGA3, PAH, NSF, ADGRG1, CCNE1, UTY, FGB, GPR160, IL12B, TBXT, GSDMD, CLTC, CLEC4D, ITGAV, GLI2, SOX5, EIF2S1, ANAPC16, TF, PSMB10, RYR2, MCM3AP, HTATIP2, TTLL6, RNF39, MAN1A2, EIF4A3, TNFRSF6B, SELENOP, PPARD, AGT, ATP13A2, CHMP6, SPTBN5, IL10, SYK, MACROH2A1, RND2, CEP85, ZAP70, EREG, HMGN4, UBE2K, GTSE1, ERN2, PIP, FGFR3, PDE1B, PSEN1, CRIPT, ATP2B4, BCL2L10, USP22, ADRB3, PPP1R12A, ADAM10, HEXIM2, KCNJ3, RALB, AJUBA, TBC1D22B, IL3, LRP8, TESC, HECW2, SLIRP, PKIG, SYNE2, CCDC40, CCNB1, TTLL5, CDC25B, HIF1A, SIPA1, SELL, NPBWR2, LGALS3BP, OR10C1, GAS6, RCVRN, PDGFB, IRS2, CMKLR2, TCF7, KCNH5, NGFR, VAT1, E2F4, KCNA2, ZFP36L1, MNT, ELOVL1, IFNW1, AP2S1, TBC1D3C, RGS19, PLXNA2, CIDEB, CEP120, NCR3, TMEM11, FADS1, CRNN, PPP3CA, RAP2B, PIK3C3, MTOR, CMPK2, PRKAA2, ILK, RILPL2, COL9A3, SP100, PTGDR, MRPS35, SLC25A17, PGLYRP1, MAPK11, SPRY1, DLL4, TSPY2, GALNT11, PGGT1B, PLD2, ATF5, BCL2L11, CHMP1B, DGKZ, AMOTL2, UQCRFS1, CCNK, MAPK3, CLDN5, RAP2A, ANAPC5, EGFR, KCNN1, HK2, FERD3L, TNPO2, ATP6V0A4, BTBD9, CYP26B1, SOS1, AHSG, SIX5, SREBF2, DEFA3, MBOAT1, GSK3A, WFS1, SLC17A2, HOXB5, SLC35A5, CTCFL, ARAP3, FLRT2, SLAMF1, SH3YL1, IFNA2, CSRNP3, CD40, RHOB, LIPC, NCKAP1L, MCM5, CNOT6, EPHA2, SLC16A1, OSBP, DPCD, PDE8B, RAPGEF2, GPAM, PLCB2, NME4, RNASE7, PSMB7, HRAS, TNFSF4, ZBED3, CCL11, CCAR2, HLA-DPB1, AXIN1, MICAL1, BRIP1, CD86, SPMAP2, RRP1B, GLRB, HIBADH, SLITRK6, CRNKL1, CDH13, SLC45A3, EIF4EBP2, PGM5, C1S, SDF2, WEE1, OARD1, CYP4F12, CCR2, MTHFD1, ADCY3, ERN1, PDGFRA, CLEC4E, SCAMP1, SMAD6, KNL1, KRT2, FAM184B, BLOC1S3, PRTN3, CBLC, SLC11A2, UGT1A9, KCNS1, SERPINA7, GPSM3, ITGA3, CHD7, TNIP1, UBB, RER1, CAV1, CNOT2, UBE2D1, CARD11, CEBPZ, NANP, CCT8, ARL6, MPDZ, NKX2-5, FCER1G, GABRA1, AP4E1, TESPA1, RPL30, UPP2
Column: pone.0200003.s006.txt--Unnamed_344

Genes (483): SYNJ1, NUGGC, CCL3L3, NEFL, CTSE, CD40, DPF3, C18orf32, PRELP, MRPL45, OR8D1, DPYSL5, B4GALT1, ASTE1, UNC5D, ATXN3, CLEC1A, IL3RA, EFNA5, MYH9, HLA-G, ERCC4, IFNL1, NCF4, PAPSS2, KIF20B, KCTD13, UTP14A, PARK7, RPLP0, DYNC1H1, B4GALT4, GLI3, KCNA1, ERBB2, ITGB3BP, SORL1, HDAC4, FADS1, USP47, TERB1, SOX4, ARF6, NIPSNAP2, LTBP3, AGT, FANCG, BRAP, DNM2, CCDC40, CETN2, CDC42, CACNA1G, PSMD12, WAS, TMPRSS6, LRP1B, NKX2-3, FBXO2, MGMT, VPS33B, COL16A1, ROBO2, COMMD7, BMP8B, RHBDF1, RPA2, SOX17, PSMG1, UXS1, SEC24D, FGR, RAC2, P2RX7, LRP1, CYB5R4, ATP1B1, SCD5, SULT1B1, COL7A1, KCNQ4, PLA2G4B, PRKCI, RAB4A, DOCK7, SNCA, RDX, ANXA1, UHMK1, IFNA6, TNFRSF1A, CSNK1D, CCL5, HS3ST3A1, STRN, AP3D1, EFTUD2, SLC11A1, CARM1, PEX3, DAB2IP, RPS6, SRSF10, PIGQ, OR5M8, BMP1, SHTN1, TIPARP, FBXO43, BRPF1, CPA6, SLITRK2, NIPBL, BATF3, RAB33B, PRDX4, HP, SLC46A2, EIF2B5, SPART, IFNL3, PTPRO, OR10A4, MAS1, KCNK18, CDK1, AREG, CATSPERD, PNPLA6, CMPK2, ASCL1, ANO6, TGFBR1, NDST2, H2AC18, TUBA1B, BMP6, IFNK, ZNF322, NID2, HLA-DRA, TWF2, CYP2A6, KDM7A, TLR3, TRIM6, PLA2G6, PHOX2A, CCL2, FOXJ1, GNAZ, CEP20, SNX31, GPER1, TRIM2, HFE, TBCCD1, TRIB2, VASP, CAD, FAR1, TTYH1, FOXA2, RNF19B, GNAO1, HYAL1, PKDREJ, PRDM1, P2RX3, POU2F2, TMC6, SOX8, RNASEH2A, ILKAP, ASAP1, CCR2, OR10J1, IGF2, RABGGTB, ASPM, ATP5F1C, NFS1, CTSG, CEP57, TACSTD2, SULT2B1, NUP54, PRKAA1, ASB2, TARS1, KANSL2, COMT, MGARP, PM20D1, C5, PLCB3, CBLB, CYP2B6, MAP3K14, GOLGA2, TESC, IREB2, E2F1, NGB, CRKL, ADORA2A, ADAM8, DEPTOR, MAP6, SELP, OR2M4, KAT2A, RETREG3, NYX, PYDC1, MINK1, STX18, PPP1R17, VTI1A, HIKESHI, IFNB1, AK2, KDM2B, RAPGEF2, RORC, FTHL17, BIRC2, PPM1F, PKIB, RPS10, TGFA, ZNF157, SPHK1, VPS4A, RBM24, ADAMTS7, FOXN1, CDKN1B, GSR, TGFB3, CDC42SE1, TRIP13, SCGN, ATF3, VCL, XPO1, STXBP4, MAB21L2, TFRC, GOLGA1, PRKD1, SOD1, MDM2, HLCS, TUBB1, SMC1A, SMAD7, DAPK1, IL7R, GRIN2A, PARP1, KRTAP9-8, CKMT2, DIPK2A, RFWD3, ACADVL, SMARCAD1, EDA, C2CD4B, DHRS11, RBMY1E, PRSS37, WNT7B, EPHA1, ATP10B, SIRT2, PRRX1, CRTAC1, PIK3CD, TLR2, SOS1, PJA2, TAS2R38, GABARAP, CCNE1, CA9, ABCB7, CREB3L1, CNIH2, PSME4, LGI1, PKMYT1, ACSL1, TSPO, APOO, IMP3, UNC93B1, CITED1, RELA, SLC1A2, SLC9A9, G2E3, PPIF, CBX2, BDH1, RHOG, ADRA1A, IL33R, CRYAB, KCNMB3, FCN2, BORA, PLVAP, HELZ2, RAB1A, ITGA2, UIMC1, RBM18, FDXACB1, MRPL27, PTRH2, SH2D3A, TNIK, AGFG2, CADPS2, SSH3, UBIAD1, MSTN, PIANP, CARMIL2, SOCS3, HBEGF, AKT1S1, BAX, CAPN15, RRS1, UVRAG, ADORA2B, ACTR2, SPN, HOXD10, CD8B, CENPF, SLC6A5, RGS8, ABL1, PIH1D1, ILDR2, SYTL4, NDUFA1, SIX1, PAFAH1B1, ZNF358, SMARCD1, OSTN, RTN4RL1, KIF23, HMGCL, OBSCN, KCNJ5, FLRT1, ANXA8, SRGN, REN, SPARC, BST2, ESCO2, PLAU, BMP10, MRPL51, HERC5, SVOP, DAXX, OPRM1, RNPEPL1, HSF2, NCOR1, IL6, RWDD3, SLC38A6, CNOT11, OARD1, ARHGEF17, NCK1, OR1L1, SLC26A3, PCSK1N, LAT, SKI, KCNE1, C4B, COX7A2L, WIPF2, NPNT, MYOT, ACP3, ADCY7, LPAR1, FGF16, CATSPER3, ADRB3, NABP2, ALDH1A3, CCL7, SHANK2, APOBEC2, NR2F1, DRC7, ST3GAL4, CDC25B, SLC9A1, LDB1, YES1, SCNN1D, ONECUT2, CORO1C, MNAT1, WASF1, MAP3K4, KDR, HOXA2, EDNRA, MAPK1, MRGPRX1, WNT3, SIX4, ADIPOR2, PIWIL2, CDK19, GLRX3, CLSPN, KCNJ16, PDPK1, PRKCH, NTN4, THOC2, KCNN3, BAD, ATP5MC3, RAPH1, RHEB, CTSB, MAVS, NAA10, ARNT2, HAT1, OTX2, ZNF232, ADAMTS12, RAD50, TNFAIP3, TOB1, A2M, TRIM24, FGF1, SYT4, RAB13, KPNA2, ADCY8, ITGAL, MMP20, ZC3H12A, NRTN, COL3A1, SLC33A2, DHFR, IRF2, NCF1, RYR2, ANK2, PRKAR2B, SLC44A3, HMGB2, PYCARD, CEP57L1, MDH1, TCIRG1, TAAR2, OR1N2, PCNA, CRPPA, RCHY1, GNG8
Column: pone.0200003.s006.txt--Unnamed_345

Genes (477): RNF166, ATP1B1, RAB11B, NOX1, HLA-DQB1, OR14I1, EPOR, KMO, EIF3E, RAC1, ORAI1, TPCN2, SLC34A1, KLF4, PLB1, CEP63, GAPDHS, PLA2G2E, MANBA, SELE, COL5A2, DUSP2, TCIRG1, ABO, PGAP1, KERA, CAV1, SFRP2, PDE10A, C18orf32, APOC1, HOXD9, NEUROD2, FHOD3, SLC29A3, CAB39, CLSPN, SYT6, PPP1R37, ELK1, ATP1A3, ZFYVE9, PPP1R13B, SPAST, XDH, FZD4, SYN1, GJC1, CELA1, TST, MASTL, UBLCP1, HRG, IGFBP3, H2AC20, MED16, AGTPBP1, ZP3, SLC51B, TRIM11, FGG, AGXT, RAPSN, PTPN11, IGHMBP2, ERP29, WNT3A, BCL3, PIK3CA, VPS4B, PDX1, NPY5R, CRH, KIF16B, FFAR1, MAD2L1, PCDHB6, EDNRA, DAPK3, POM121, NLRC4, CDC27, OAS1, RAB4A, TLE4, WNT10A, SLC38A11, PODXL, HMCN1, STRN3, GADL1, CERS1, GPSM3, DERL1, GRM3, SULF1, CLIP3, DROSHA, PLAT, RBMS1, SLC2A6, SALL1, ADRB2, ERMN, MMP9, KIF20B, PRELID1, CXCR3, DNAJA1, CHEK2, PAK6, MMP14, RASGRP3, CDKN2B, SLC11A2, PLEC, PPM1A, S1PR1, NCOA3, SLC8A2, CD46, WT1, SREK1IP1, NUP205, SMAD6, UNC5C, CBLC, PCSK6, SPO11, SMAD3, GPR37L1, CEL, UTRN, BAK1, WNT7B, H3C7, CTSK, VRK1, PDGFRA, CCL4L2, MRS2, OR4F3, PRKN, PRKAA2, CYS1, DBF4B, GAS6, NSMCE3, CD276, PPM1B, NANOS2, ANKRD27, UNC5B, LGR5, TRIP6, TGFBR2, GNAQ, ALDH5A1, GFRA3, GATA1, NR1H2, OR6K3, NPC1L1, GTF3C4, STK26, SEMA6D, PF4, SPINT1, RANBP17, NCOR2, IFT54, HTR2B, TPH1, ZSCAN30, SDC2, GRIA1, HIF1A, MAPK3, CLEC4D, TMIE, C6orf89, IL21, TBX20, TPR, SDHD, NOX5, ANAPC10, PDCL3, ID1, SEMA4G, SHC3, TUBG1, SLC4A7, CIB1, MAP4K1, ANGPTL3, SIX5, ITPR2, PCYT1B, AGK, MEF2A, DDX41, ZMYND15, TUBA1A, FBLN5, HOOK1, SAP30BP, MAPK7, RNF4, ARHGEF1, CHMP1A, OR2V2, CRY2, BEST1, SNX9, RAD18, SLIT1, RPS15, DNAAF1, PTK2B, FXR1, CCL24, BRD4, FAM131B, NPBWR2, MIEF1, HTR2C, CD14, ATP8B3, TXNL4B, VLDLR, CTNNA2, MNS1, PINK1, CD63, PPP3CB, SLC1A1, KIAA1217, DYRK4, P2RY13, SLC38A2, KISS1, INTS10, MAGOH, MAPT, DHDDS, FGF10, UBE2F, CCT3, POU4F3, MRPS11, TRPM5, MYOD1, ATP1A2, ARTN, COA1, SMAD7, USP42, MICB, SORT1, CAPS, MED4, KCNK9, ALKBH7, HES1, RAD17, ATP5MC2, CDK4, CCNB1, ZBED3, LTA, ROCK1, AP1B1, LIM2, TIMM22, NOTCH1, HMGCR, ZBTB16, SLC25A37, HYAL1, MT1M, PHF21A, FDFT1, MPHOSPH10, GGT1, HS2ST1, H3C10, EDA2R, RBM14, NTF4, GOLGA7, GINS1, TNFSF18, PDZD7, EPS15L1, PRIMPOL, CAD, IL4, UBE2D3, HDAC3, OLA1, IL5, LUM, LIMK1, RACK1, MAP3K7, SLC28A2, NUF2, SATB1, AKR1C3, ANXA5, AP2S1, EXOSC10, RAB10, GPX1, PRPF19, APTX, INTS1, NDC1, RAB21, SPTLC1, NDUFB8, DRC4, MTMR4, PSEN1, TMBIM6, MCOLN3, TECPR2, CCL4, DAB2IP, F13A1, ZBTB7B, FCMR, SMAP1, STMN4, HUWE1, STX12, PSMA6, MIP, MRE11, KCNG3, SOX17, BRD7, IFNA5, HDAC2, IFT140, ATP6V1C1, LPIN3, ULK4, OR52E5, SHTN1, FOS, PLA2G2A, DHX58, NSMF, GLIPR2, HEYL, SLIT2, ATP2C2, ZNF141, EIF4B, UXT, CNOT9, FIGNL1, UPF3A, PELP1, XPO1, AKT2, KANSL1L, SPTY2D1, TRIM6, ALDOB, SPOPL, AXL, SNAP29, PTH2R, HSPB1, JCHAIN, FER, OPHN1, STK4, GXYLT2, KIT, OGT, SERPINA3, CCL2, RUNX1, IRAK1, KLHL1, HLA-DPB1, GAP43, SOX2, IL12B, FBXO7, TLR9, HGF, PPFIA3, SNCA, RSAD2, RBSN, RNF19A, GBA1, SLC2A5, ATP5F1C, SLC9A1, SLC8B1, PCGF2, CARMIL1, ARNT, HES7, FGF13, CTHRC1, ATP8A2, IFI16, TAC1, SHROOM3, PLA2G2F, NRG1, IL6, TMEM203, MRPS14, PINX1, OTC, CSN3, AKT1, DRP2, TASP1, PLP2, JAML, HKDC1, RILP, CHUK, CASP8, MEN1, MAP2K5, EIF3C, ILK, PPARGC1A, MAP3K10, AGAP4, TBX15, SNRPD3, SOCS7, POMZP3, CLCN6, CDK5R1, RGS2, OR51V1, COX4I1, RARA, CDK5R2, MIXL1, NECTIN2, PABPC4, SRGAP2, RPL3, NME6, STK24, SMARCA2, HLA-DRB4, RPL41, LPIN2, TARS2, RPL35A, TRIM32, TMC2, WASL, KLHL14, CPE, USE1, RPL30, DCAF1, DCLK1, DCN, GLMN, MEX3B, IFNB1
Column: pone.0200003.s006.txt--Unnamed_346

Genes (470): FAF1, MFGE8, KCNK13, PRKAR2B, SRD5A1, GNB1, FRMD4B, GDF7, TNFRSF12A, TRIM26, ZNRF1, GJA1, TRAPPC3, PRIMPOL, CLIC5, ATP11B, LATS2, HOXB8, RHBG, COX4I2, BMS1, NEDD4L, NKX2-5, DISC1, HNRNPU, C5AR2, NUDT9, SNX9, TNFRSF1B, DYNLT3, MEF2A, NR5A2, VAMP2, HRAS, NLGN1, INSRR, WIPF3, SPIN1, PRKCD, MSX1, OPN1MW, PCDHGC4, NF2, ANXA2, LANCL2, FSHR, NPFF, ADAM8, SKIL, MAPKAPK2, SLC11A1, JMY, GNG5, HCRT, PROX1, DBNL, GNA12, TLR9, CLEC4E, SOD1, ARL6IP5, NUP153, STIMATE, VPS13D, ABCG2, ALOX12, F2RL1, MAPK7, SLC22A3, PPP1R36, CHRM3, PSMF1, IFNA13, RPL5, TAP1, TRIM27, SYT7, HIC2, DCSTAMP, MOAP1, NLRP2, E2F1, UBE2E2, SYTL4, MAP2K5, MYO1B, OR52E5, CAMSAP1, EFNB1, MDM4, MYF5, PAFAH1B1, VIPR1, ST6GAL1, EDNRA, PTPRN, RRP8, PARP11, NOVA1, POTEM, RARG, CCNB1, RHOD, TAF6, DVL2, ITGB6, PSTK, DDIT4, RB1, TRPV4, IL15RA, TRPC7, WASL, ACHE, GATA4, PLK1, ATP12A, GNA13, AP3M1, ZBTB33, THOC1, CACNA1A, NNT, KCNJ8, HYOU1, PDGFA, GATA6, CLIP1, ARHGEF11, TAC1, DDX39B, OSMR, CFB, COX15, BCAN, GPR26, EEF1G, VAPA, SBDS, NOD1, GLYAT, NTNG1, IRAK2, GRK2, RILP, IL5RA, SLAMF1, POFUT2, MAP2, VIP, HFE, IVNS1ABP, PRM2, POLA1, DCTPP1, ITPR2, LPAR3, HTR3E, NUDT14, SPIDR, ARHGEF16, AJUBA, SPDYE3, COBL, UTS2, MMP24, H4C9, AVPR2, TP53INP1, RCOR3, HSPA4, DHX36, ATP1A2, MPV17L2, HSPE1, NCOA1, BMP2K, RFTN1, SLC26A1, DDX54, SRSF7, GATA2, PIEZO1, TDRD12, ZPR1, PPFIA1, MCAM, PGK1, OSBPL9, OR2A42, JADE1, S1PR3, CAV3, SCT, CLCN3, NAGLU, NTRK2, HAGH, REEP3, TLR2, GLO1, CD36, MID1, PTDSS2, LAMA5, NELL2, LEFTY1, HTT, CHST3, LRRC38, GRAP2, KCNA5, ATG9A, KIF18A, VPS4B, APOB, KRT6B, SENP2, ADARB1, CNGA1, SSC5D, SLC6A3, CDKN1C, ACOT11, DLGAP5, ATM, PPDPFL, BMPR1A, PAX2, DLG4, WNT5A, TAS2R5, GABRA3, CYP11B1, MCL1, KRTAP4-9, PMS2, NOLC1, DNAL4, BMF, GPR143, FAP, EVI5, AFF4, RAF1, STAG3, RPS6KA5, SUMO1, MAP3K5, PDGFRA, OAZ3, GNL3, TRIM13, FBP1, SUSD2, CATSPERG, IKBKE, PTK2B, TUBB4A, IRX3, DNM2, CCL13, ZNF432, PYDC2, FOXA3, NDST1, METTL14, KCNJ13, EIF2AK2, CLSTN2, SNAI2, CX3CR1, PPID, DDR1, DNASE1L2, DYNC2I2, MRTFA, FER, FNDC3A, PIK3R3, MRGBP, ALDH18A1, GAB2, AP1B1, USP17L2, NDUFB7, MYH9, HLX, JUN, PYDC1, CACNA1D, IL6ST, HBA2, DLG1, SRF, GSK3A, CDKN1A, ANKS1B, PPP2R2A, PSMD10, GBP2, TST, ZC3H4, PLA2G1B, FOSL2, DUSP5, KCNQ3, GET4, PXDN, ATP6AP1, CLDN1, SMC3, NEIL2, CBLN4, AHNAK, MLNR, DNAJB8, NCOA3, STX4, PAX8, NRBP2, RPS6KA4, NTRK3, AAAS, ZNF710, CPLX1, CFLAR, HSPB1, H2BC9, SLC2A2, FECH, RPS26, TIMM8B, PLCG1, SAFB, HLA-DRB5, PCDHGB6, PARK7, ARFGAP1, LIF, MUSK, FGF9, CYP1B1, ARHGAP6, CDK5RAP3, CEBPB, GLB1, H4C4, DKC1, NUP210L, LBP, OR6C6, ANXA1, SMARCE1, PLA2G4A, PRKCE, INPP1, SPN, FOXD3, CDKN1B, EHF, AVIL, ST14, MRPL57, SLC37A2, RNF40, NEUROG3, KPNA7, MST1R, KLHL17, FRZB, BIRC3, ZBTB17, ITPR1, TRAF5, RAP1A, TGFB1, RIN3, BCOR, WAPL, GPRC5B, CYP26C1, TMED2, ITCH, UNC5C, CLDN4, SLC17A2, SDC2, DENND1B, MDFI, NCAPD3, SPINK7, ABCC1, FIS1, PRLHR, CYP2B6, VPS13C, ROS1, SEC23A, VEGFA, MID2, FAM162A, GPAA1, HLA-DRB3, RETREG1, EZH2, GALP, SLC31A1, ZNF486, ERP44, RSF1, SEZ6L, F2R, PAX3, RRM1, MEF2C, GBF1, FGB, IL6, FMR1, KCNMB4, STYK1, CIZ1, DGUOK, TRPC3, CLCF1, ARK2C, CCL2, PER1, RNF6, SLC25A24, MAOB, ARF4, KCNIP4, MAPRE2, SNAPC4, PPIA, TMIGD2, BACE1, CFL1, ERO1B, EGF, TARBP2, IGFBP1, RYR2, SLC17A4, CAPN2, MAPT, BRCA1, BATF2, H4C12, PRKCB, SLC30A5, KRAS, AIM2, TGFB2, C9orf72, PEX13, IL2, ALDOB, MGST2, HCN3, SYTL3, SGPL1, PARVA, PIK3R5, KIF22, FOXF1, NPAS4, TRADD
Column: pone.0200003.s006.txt--Unnamed_347

Genes (474): GRIK2, NDEL1, VCP, CEBPB, TNKS2, CCL26, IL17RB, SKIL, OPN1MW2, SRPK3, LY6D, FGD5, RBM38, TEX101, SOD2, MT3, SLC6A13, HLA-DRA, CGA, PILRA, ARF4, PMCH, KLK14, FGF9, EBI3, RCOR1, AXIN1, EXOSC5, ENPP6, PRM2, SOSTDC1, ASAH2B, IGFBP2, C6orf15, CLDN24, HSD17B8, PADI2, TIMP3, FOSL1, ST3GAL4, SF3B1, PTPN11, CENPL, MYLK3, BAX, RGS14, SYNGR1, IFI27, IGF2, XBP1, N4BP2L2, WNT3, APC, KERA, PSMC4, PNPLA3, TLN2, TCF20, TC2N, NIFK, PAX6, AFG3L2, PSMA6, DNM2, CSNK2A1, OR14A2, FCER1A, RPS6KB2, OR2V2, CEP57L1, ADAM32, SRY, ITGA2, PSME2, DAO, HACE1, CDK1, FAS, MKNK2, ZFYVE26, RBM22, FXN, NPY2R, FDX2, TRPV2, FGF10, SEC61A1, GSPT2, CRHBP, KSR2, PRKAG2, ITPR3, BICD1, CCNB1, KLF6, KCNIP2, CHD5, APH1A, SLC6A15, IFT54, FHL2, PTCH1, LRP5, CARMIL2, ZNF671, TTBK2, RPS3, PLBD1, STING1, PSMC3, SEH1L, KCNK12, DMXL2, VILL, JADE2, EIF3G, RYR3, RAB20, RPL3L, EGFR, MICA, ADGRB3, HAND1, LYZ, KDM3A, MYOC, TNFRSF25, KIF9, ANKK1, VPS37D, VPS37C, ADORA2B, RPS6KC1, CCNL1, C1QTNF3, AQP5, OR5H1, SIK1, ATP6V0D1, RET, IMMP1L, FFAR4, MLF1, ACP3, HSF1, GNG2, TGFBR1, VCAN, CHRNA1, NOX4, PLCL1, ARHGEF11, HINFP, MIEN1, IFNL3, SNX33, SELENOS, FLT1, ADH7, NME5, HPN, NOS3, UNKL, INTS6, TPI1, MMRN1, RASGEF1B, VIPR1, DUSP15, TRPV4, ATP7A, OXCT1, PTN, CUL3, HMG20B, HNRNPD, MTA1, SLC38A5, EMD, FMOD, DNAJA3, CIAPIN1, SNRPB, SDC3, UGT2B7, PSMC2, CPZ, WDR46, TH, RPS6KA5, TRIP6, IL12RB2, CDH5, RPS6, ARRB2, CITED1, PYCARD, MAGEA3, GLRA2, DHX58, YAP1, PTPN7, NR4A1, GRIN2A, CLVS1, NELFCD, NFATC2, EPHA2, ANK2, IBTK, TGFB1, DISC1, IRS4, PRPF19, FBXO39, SEMA3C, SLC7A8, OR4N4, NR1H3, FZD4, IPO13, PLK2, RPLP0, CD47, SPPL2C, VAV3, ANXA1, PTEN, CDON, HOXB8, TNFRSF17, AKT2, IRF1, SLC1A3, CTNNBIP1, SRD5A3, CD1D, NUS1, GGT1, MBOAT2, TRIM16, MAPRE1, CELSR3, BTRC, SOD1, SHTN1, ESR2, MAD2L2, INPP5K, SPTBN2, PANX2, YME1L1, NR0B2, CLASP1, SPAG5, SOX9, SCGB1A1, GUCY1B1, IFT172, PTGS2, H4C3, LRRTM1, TNFSF14, NRIP1, GOLGA1, GUCY2C, THBS4, AQP2, BPGM, CGRRF1, UNK, UBAC2, SMARCB1, DCAF17, TF, L1CAM, ATG4A, DBI, IL33, SPHK1, SMAD1, PDPK1, TRPV5, RAB27A, NUMB, MVK, KCNJ13, FOXF1, LEFTY2, PLCB1, ANAPC7, RAB4B, GUCA1B, ATF7IP, LRRC4C, TNFSF4, SNX5, RPL35, ATP6V0A1, DCP1B, ICAM1, EIF4G1, SLC10A1, IFIT1, SAP18, TVP23A, SPTBN1, SLC35A2, PSMD10, NRP1, RRAGC, CAPN1, SMAD2, LMNA, PLXNB2, IFIH1, DAPK3, IL6R, COL24A1, DCLK1, GRB2, SIRT7, DMPK, ATF2, DCAF13, FBXW7, RIPOR2, BRAF, TBX5, DUSP1, NRG1, DVL2, KRTAP1-1, PRKCZ, SEMA5A, PRKAG1, FOXD3, SNRPE, MECOM, FSTL4, DOK7, BECN1, ARHGAP35, RAMP2, RIMS1, ADA2, INHBA, PDS5B, F2, FEM1B, ALG10B, ZFP57, SLC6A4, DEFB132, NT5C3B, OPN1SW, IL6, STRAP, IL5RA, MTOR, DCT, CCKAR, ANAPC11, CYFIP1, MAP4K1, H2BC13, NPAS1, DKK1, PLXNA3, CD276, NKX2-2, TXNIP, FEZF2, MDFI, MYBPC1, TRH, FEZ2, HBP1, NKX6-1, ERAP2, RIGI, CNN3, RPS19, PRKN, GHSR, RNF207, NOP58, HCLS1, GNA11, SST, TFEB, ZP2, UBB, KDM4A, VANGL2, ZNF792, CDC42, NOS1, TMEM165, NHS, LRSAM1, HOXB4, VRK2, PCDH9, PRKCE, TCF7, INO80E, DCTN1, C6, MTRF1, OGT, CD99, GPS1, ISL1, FFAR1, WNT7B, TGS1, RAN, RPL22, BCR, ZNF385A, LY86, TFPI, USP8, PRKRA, PSMD14, SIAH2, PTPN23, CEP162, PRNP, P2RX4, STK3, GIMAP7, CARNS1, CHMP7, LEF1, QPRT, ACVRL1, CCSAP, EYS, KRT2, NSL1, HCN3, OR6C6, GEN1, GAPDH, PKLR, ODAM, ADCY6, NCKAP1L, CARMIL1, HSP90AA1, SAG, MAEA, STK24, HNRNPR, ANGPTL3, RPS13, PICALM, PIP5K1B, PIAS4, STRC, MAPKAPK5, SLC1A6, ALAS2, SLC45A2, ATP2C1, TRAPPC4, SAPCD2, SLC35B1, ADK, FAM20B, SLC38A6, PRCP
Column: pone.0200003.s006.txt--Unnamed_348

Paper: PMC6049916 (part 89 of 145)
